Paper: PMC11465507
Gene lists read by software from the paper's tables and supplementary files (Rummagene). Names were converted to human gene symbols, whatever the organism studied; row order is not kept.

Column: 12967_2024_5707_MOESM2_ESM.docx-0-Gene
Genes (18): PRMT7 PRMT2 CARM1 KLF4 ALDH1A1 SOX9 KRT5 PRMT3 PRMT1 PRMT6 PRMT9 GAPDH PRMT8 PRMT5 ATF2 MMP9 MEF2A UBE2I
